Paper: PMC3730438
Source: Rummagene, which extracts columns of genes from supplementary tables. Genes are given as human symbols even where the study used another organism, and not in the table's order.

Column: cddis2013268a.nxml--Gene; cddis2013268a.pdf-1-Gene
Caption: for the P2X1−7 purinoceptors was assessed by reverse-transcriptase PCR (RT-PCR). Specific primers listed in **Table 1**  Specific primers used for RT-PCR studiesP2X1P2X2P2X3P2X4P2X5P2X6P2X7β-actin
Genes (7): P2RX1, P2RX2, P2RX3, P2RX4, P2RX5, P2RX6, P2RX7
